Paper: PMC7137223
Source: Rummagene, which extracts columns of genes from supplementary tables. Genes are given as human symbols even where the study used another organism, and not in the table's order.

Column: 13018_2020_Article_1655.nxml--Symbol
Caption: the GO function and KEGG pathway enrichment analysis are listed in Tables 1 and **2**  The results of KEGG pathway enrichment analysis for down-regulated miRNAsETS1GRM4SLC12A7RORASTX16BCL3PDE4C/PDE11A/PRKCAAPOL1/PRKCAPDPK1/PRKCA
Genes (12): GRM4, SLC12A7, STX16, PRKAR1A, BCL3, RORA, PPIB, MYO3A, SYNM, LDLRAD4, SLC29A2, ETS1

Column: 13018_2020_Article_1655.nxml--Gene
Genes (6): GRM4, STX16, BCL3, SLC12A7, ETS1, RORA
